Source: Rummagene, which extracts columns of genes from supplementary tables. Genes are given as human symbols even where the study used another organism, and not in the table's order.

Genes (72): PIR, PLXND1, EPHB2, PKN3, NOS3, MFAP2, CERK, STK32B, FBLIM1, EGFL7, HYAL2, MARCHF3, CCIN, FAM241A, TEK, CD99, TUBB6, P4HA3, LAMA4, SMTN, CKAP4, HDGFL2, CCN2, PLOD1, HOXB7, CDC37, DBN1, EFEMP1, TPGS2, MEGF8, BCR, L3MBTL3, MMP10, GRAP, ELK3, MMP1, LIMS3, MCAM, CAVIN1, SPHK1, CDC50A, PPM1F, HOXB6, RAI14, NES, MANSC1, SELENON, EHD2, PROCR, RAB3B, LOXL2, ESM1, EXOC3L1, CYP1A1, MFNG, BNC2, ECE1, PARVA, ADAM15, PRSS23, ESAM, LAMB1, HHIP, APLN, HOXA7, IGF2BP3, CAV1, PDE2A, FAM43A, FKRP, AK5, DNAJB4
Column: 10585_2013_9607_MOESM2_ESM.xlsx-Supplemental_Table_1-Unnamed_1
Caption: Supplementary material 2 (XLSX 47 kb)

Genes (105): SMARCD3, IL37, CCL23, COX18, SNAI1, SRPX2, FKBP11, CHAF1B, S100Z, BLM, MFSD2A, MYL7, PRPF40B, ABCA2, PLA2G4A, HJURP, FUT5, SLC9A5, FN1, WDR91, TRO, RFX2, SH2D2A, TFAP2C, BIRC2, DLGAP5, TGFBI, BRCA1, NR3C1, UGGT1, SLCO2A1, TMSB15B, C5orf46, B3GNT9, FCRLA, ODAD4, SMAD7, ARL4D, IL11, WDHD1, RRM1, MYBL1, SHF, BRSK1, CENPE, SLC39A7, PTGS2, NUP43, SUGCT, CYP1A1, LTBP1, DAAM1, KANK1, RFESD, OSGIN2, HMGN5, SLC6A16, ENKUR, TMEM121, INCENP, TMEM184A, RAD54L, ETV5, ERFE, C9orf40, TMEM107, BUB1B, COPG2, SPMIP6, HNMT, ETV1, MAGOH, ARHGEF25, FBXO24, IL21R, POPDC3, CA12, KNSTRN, DNM3, RNF121, ANLN, DUSP23, PIGL, BPGM, MMD, NPBWR1, B4GALT4, SGK1, MAST1, TFRC, LRP8, AGMAT, SPOCK1, APLP1, TP53I13, ASPHD1, RAD54B, FIRRM, LTK, LRP11, DENND6A, GPC2, LEFTY2, PDE4A, TMPRSS5
Column: 10585_2013_9607_MOESM2_ESM.xlsx-Supplemental_Table_2-Unnamed_1
Caption: Supplementary material 2 (XLSX 47 kb)

Paper: PMC3892109
